Paper: PMC4608672
Gene lists read by software from the paper's tables and supplementary files (Rummagene). Names were converted to human gene symbols, whatever the organism studied; row order is not kept.

Column: pone.0140111.s006.xlsx-Feuil1-Targeted_gene
Caption: as CASP3, IL6 and STAT3, or factors inhibiting involution such as BCL2 [47, 48] (**S3 Table**)  Example of putative targets involved in mammary involution.(XLSX)  Click here for additional data file
Genes (15): ATG7 AKT1 IGFBP5 MAP1LC3B2 BCL2 IGF2 LIF IGF1 CASP3 SMAD3 MNT IL10 PTEN STAT3 IL6

Column: pone.0140111.s008.xlsx-Feuil1-Gene_symbol
Caption: this family is not yet known in the mammary gland (Fig 4, S4 and **S5**)  Differently expressed genes potentially targeted by nutriregulated miRNA.(XLSX)  Click here for additional data file
Genes (46): HSD11B1 EFHC1 MYO1B LAPTM4A ANKFY1 MAT2A TSPAN31 DCBLD1 TFPI NDRG3 ARFIP1 PA2G4 P3H3 AP1G1 RND1 DCUN1D3 IRF2BP2 DPAGT1 PGAM1 PHLDB1 TBX3 CCT5 CD24 ESR1 SLC26A3 ZCCHC14 CNGA3 ANKRD27 RAD9A RACK1 ST13 PLAGL2 UBE2D3 RPL22 TPBG ATP5MC3 INSIG1 ABCC5 CEMIP2 NPEPPS KCNC4 KCTD14 MRPL35 PCBP2 KCNH8 SFXN2
